Source: Rummagene, which extracts columns of genes from supplementary tables. Genes are given as human symbols even where the study used another organism, and not in the table's order.

Genes (31): EGFR, PKHD1, MUC1, RB1, TNK2, CARD11, ARID1A, XPC, RNF213, KRAS, ETV4, ATM, ATRX, TP53, SF3B1, AMER1, NF1, TCF3, GUCY1A2, TAF1L, ADGRL3, FGFR3, SYNE1, FBXW7, JAK3, CYLD, MTOR, PIK3R2, DPYD, KDR, PIK3CA
Column: mmc7.docx-0-TISSUE_NGS_1
Caption: Supplementary Table S2

Paper: PMC8010400
